Paper: PMC12894601 (part 1 of 2)
Source: Rummagene, which extracts columns of genes from supplementary tables. Genes are given as human symbols even where the study used another organism, and not in the table's order.

Column: 12672_2025_4320_MOESM4_ESM.xlsx-ferroptosis_driver-symbol
Genes (339): PTGS2, SMPD1, SIRT3, ACSL4, STK11, ATG7, SMG9, BRD4, BRPF1, HSPA5, TGFBR1, SQSTM1, YTHDC2, HSPB1, LCE2C, TRIM46, ISCU, PEX2, DCAF7, CREB1, BEX1, SLC16A1, GRIA3, FNDC5, PRDX6, IFNA2, INTS2, RRM2, MDM2, PARP8, SLC1A5, BECN1, HIF1A, PGD, FADS2, BRD2, PAQR3, ATF4, MTDH, CYP4F8, NCOA4, PARP1, NR4A1, CHP1, LIG3, CDH1, AKR1C3, PARP14, KLF2, MEF2C, LAMP2, CISD2, IFNA16, MIB1, GJA1, AGPAT3, GCH1, GCLC, PEDS1, SRSF9, MTF1, SESN2, SAT1, POR, TRIB2, QSOX1, SMAD7, NFE2L2, YY1AP1, FXN, HCAR1, ECH1, PEX3, BMAL1, GSTM1, SELENOI, POM121L12, PIK3CA, ALOX5, KIF20A, ATM, TFAM, KDM5A, KDM3B, USP35, USP11, SREBF1, ARF6, GPAT4, CHAC1, PTEN, NQO1, PLA2G6, PARP15, SLC39A7, MYCN, AIFM2, NF2, PEX10, FURIN, FBXW7, KRAS, IL1B, NEDD4, PARP16, VDAC2, BCAT2, HMGB1, HSF1, MUC1, ATP5MC3, PIR, RPL8, CISD3, MAPK8, ABCC5, KEAP1, STAT3, TLR4, DHODH, SRC, IFNA17, PLIN2, IFNA21, PROM2, FZD7, PARP3, CDC25A, IFNA14, CAMKK2, LIFR, CDKN1A, IREB2, ETV4, NFS1, PTPN18, IFNA1, NUPR1, TFAP2A, PRKAA2, COPZ1, NOX5, FTL, PIEZO1, TTPA, TP63, RARRES2, TSC1, ABCC1, STING1, SUV39H1, TRIM26, MGST1, CD82, HELLS, SLC38A1, FADS1, PARP6, ACSL3, PTPN6, GSK3B, MICU1, PANX2, AMN, IFNG, MIOX, TMSB4Y, CYGB, MLLT1, AGPS, IFNA5, CIRBP, BRD3, AKR1C1, IFNA7, FABP4, ZEB1, CA9, YAP1, PRDX1, ALOX15B, NOX1, SREBF2, ATG5, ELOVL5, MAPK3, TAFAZZIN, GSTZ1, JUN, ATF2, ABHD12, CISD1, GOT1, ACADSB, PARP11, CS, GPX4, PARP4, DPP4, SLC7A11, FTH1, SLC25A28, SIAH2, MAPK1, IDH1, SOCS1, RPTOR, MDM4, FTMT, CAV1, TFRC, WWTR1, FH, AKT1S1, LONP1, PRKAA1, DNAJB6, HMOX1, ELAVL1, HDDC3, NOX4, BRD7, CTSB, PARP10, TMSB4X, PML, EMC2, SIRT1, GDF15, GLRX5, MT1G, ALOX12, CHMP6, AR, SNCA, IFNA4, CP, AHCY, MTCH1, NRAS, IFNA10, MLST8, AEBP2, CREB5, KDM4A, G6PD, PHKG2, GALNT14, ACSF2, SIRT6, PEBP1, DUOX2, TF, ALOXE3, IFNA6, PARP9, NEDD4L, PHF21A, KLHDC3, IDH2, IFNA8, PPARA, KDM5C, TGFB1, ATF3, TMBIM4, NOX3, DLD, EGFR, PEX6, ACSL1, LCN2, ALOX12B, ANO6, PRKCA, ALOX15, BAP1, PEX12, MYB, TYRO3, IFNA13, CYBB, SLC11A2, PARK7, MPC1, AKR1C2, TNFAIP3, CARS1, EGLN2, MMD, ACVR1B, MTOR, CBS, CPEB1, TP53, ACO1, NDRG1, ADAM23, LYRM1, LPCAT3, OTUB1, CDO1, DUOX1, CYB5R1, KDM6B, CLTRN, CCDC6, NCOA3, DDR2, PANX1, TOR2A, RBMS1, CREB3, VCP, SLC40A1, TIMM9, NR5A2, PARP12, P4HB, PARP2, SCD, FAR1, PDK4, ZFP36, CD44, CGAS, EZH2, PDSS2, CDKN2A, DECR1, HRAS, METTL14, OSBPL9, IL6, SOX2, CDCA3, CHMP5, RB1, BRDT

Column: 12672_2025_4320_MOESM4_ESM.xlsx-ferroptosis_driver-hgncid
Genes (340): HDDC3, RB1, EGLN2, PARP14, ABHD12, CDKN1A, DECR1, G6PD, NCOA3, HMGB1, NFE2L2, TTBK2, PLIN2, NF2, PARP16, USP35, LCN2, PANX2, TTPA, AR, PDK4, CCDC6, SREBF1, GSK3B, SUV39H1, CDO1, PEX10, BRDT, CP, CD44, AHCY, MYB, TP63, SLC40A1, POR, ATG7, PAQR3, DPP4, ALOX12, CISD2, HMOX1, CAMKK2, MDM2, STING1, PTPN6, SLC1A5, LYRM1, MEF2C, MLST8, GDF15, GALNT14, RPL8, PEX12, ALOX5, PARP4, PTEN, TMSB4X, LCE2C, CLTRN, VDAC2, SIRT1, IL1B, TMBIM4, SLC38A1, NR5A2, IFNA4, PDSS2, FTL, HSF1, SOX2, MDM4, TSC1, WWTR1, MTDH, DNAJB6, DUOX2, PHKG2, PIEZO1, NOX5, TIMM9, QSOX1, MTCH1, PEX2, DDR2, ATF3, PEDS1, FTMT, FXN, TRIM46, GOT1, CPEB1, IFNA10, HRAS, FTH1, ATP5MC3, TFAP2A, PRKAA1, DCAF7, GSTZ1, ACO1, GPAT4, ATM, RRM2, IFNA7, PTPN18, YTHDC2, MUC1, ATF4, CA9, ARF6, IREB2, AMN, NOX4, CTSB, IFNA17, ISCU, NOX1, PPARA, GCH1, COPZ1, CHP1, SRSF9, TYRO3, HCAR1, NUPR1, PARP11, FADS2, ETV4, DHODH, SAT1, HSPA5, SLC25A28, GSTM1, BECN1, TGFB1, BAP1, TNFAIP3, STK11, CHMP6, CHAC1, IFNA16, IL6, PRDX6, NEDD4, IFNA1, TF, MAPK1, YAP1, PEX3, OTUB1, HELLS, POM121L12, PARP15, HSPB1, KLHDC3, KDM5A, SIAH2, IFNA6, ACVR1B, MMD, ACSL4, PGD, CAV1, FAR1, SOCS1, NOX3, PEBP1, PARP9, MYCN, BRD3, MAPK8, MICU1, NDRG1, ACSL1, SIRT3, MGST1, TFRC, ABCC5, TFAM, TRIM26, AGPAT3, SREBF2, IFNA2, IFNA8, KDM4A, CDKN2A, KIF20A, USP11, VCP, GPX4, FH, KDM5C, PARP2, IDH1, CYB5R1, IFNA13, KDM3B, CYBB, MPC1, FZD7, CIRBP, ANO6, KLF2, EMC2, CDCA3, TP53, CISD1, SRC, FADS1, ALOX12B, TLR4, CD82, CDC25A, KDM6B, PARP1, PARP8, IFNA14, NR4A1, TGFBR1, PEX6, ALOX15, CS, P4HB, CDH1, IFNG, FABP4, SIRT6, BRD7, EGFR, FBXW7, NQO1, PARP12, CISD3, HIF1A, SCD, SMG9, PRKAA2, CGAS, PLA2G6, RPTOR, ELOVL5, RNF113A, BEX1, TOR2A, MLLT1, ELAVL1, SESN2, ABCC1, PHF21A, YY1AP1, OSBPL9, JUN, SMAD7, GRIA3, ACSL3, METTL14, CYP4F8, NCOA4, AKR1C1, TRIB2, CARS1, KRAS, PIK3CA, SLC11A2, EZH2, LAMP2, MIB1, PANX1, NRAS, ECH1, LONP1, BRPF1, ATF2, DUOX1, AKR1C3, ACSF2, CYGB, AEBP2, PML, KEAP1, BRD4, FNDC5, ACADSB, MTF1, IDH2, AKT1S1, MT1G, IFNA5, MIOX, LPCAT3, AIFM2, AGPS, PROM2, ALOX15B, ALOXE3, CHMP5, PRKCA, BRD2, MAPK3, CREB5, MTOR, PTGS2, STAT3, PARK7, PRDX1, SLC39A7, TMSB4Y, PARP3, INTS2, GLRX5, CREB3, NFS1, FURIN, AKR1C2, GJA1, SNCA, SMPD1, ATG5, LIG3, RARRES2, CREB1, NEDD4L, ZEB1, ZFP36, PIR, SQSTM1, SLC16A1, DLD, PARP10, BMAL1, BCAT2, PARP6, GCLC, CBS, RBMS1, IFNA21, TAFAZZIN, ADAM23, LIFR, SLC7A11

Column: 12672_2025_4320_MOESM4_ESM.xlsx-ferroptosis_driver-ensgstable
Genes (339): STAT3, YTHDC2, GSTM1, SRC, SRSF9, CCDC6, PTEN, MLLT1, PEBP1, PTPN18, PARP10, MYCN, CDC25A, USP35, BAP1, CLTRN, TOR2A, EMC2, LCE2C, PEX6, SREBF2, STING1, PLA2G6, ATG5, HMGB1, DNAJB6, BEX1, ALOX12B, GDF15, SLC38A1, PEDS1, POM121L12, EGLN2, TFRC, CARS1, METTL14, HRAS, ADAM23, PAQR3, ACSL4, HCAR1, KLF2, P4HB, TSC1, PARP16, PARP1, CHMP6, MUC1, PIR, FABP4, CYB5R1, RARRES2, PDSS2, KLHDC3, ACO1, INTS2, NOX1, CD44, YAP1, PARP15, BCAT2, SMG9, CIRBP, PROM2, IFNA2, AR, BMAL1, PRKAA2, RPTOR, NUPR1, ANO6, PPARA, ARF6, ISCU, NFE2L2, MDM4, SLC40A1, PTGS2, LPCAT3, ACVR1B, FADS2, IFNA14, HSF1, ACADSB, ALOX5, SREBF1, DPP4, CHMP5, SLC11A2, HIF1A, CA9, MMD, NRAS, COPZ1, IFNA21, NF2, IFNA1, CHP1, MLST8, CISD3, CDKN2A, PEX10, SLC25A28, SESN2, GOT1, ACSF2, SIAH2, IFNA17, SLC1A5, ALOX15, NEDD4, TGFB1, DUOX1, GALNT14, TMBIM4, CISD1, ALOX12, PRKCA, ACSL3, ABCC1, KRAS, SOX2, GCH1, FTH1, FXN, HDDC3, SNCA, CBS, SIRT3, SMPD1, GLRX5, ALOXE3, MTOR, QSOX1, BRD3, ATF4, DCAF7, PHKG2, IFNA13, DLD, NFS1, ABCC5, NCOA4, SLC39A7, IREB2, ATF3, TNFAIP3, ATP5MC3, BRDT, PARP8, G6PD, AHCY, RB1, SQSTM1, CAMKK2, ETV4, MTF1, CAV1, TFAM, CYGB, IFNA4, MEF2C, PIEZO1, IFNA7, TRIB2, PLIN2, MGST1, IFNA5, FADS1, CTSB, CREB5, RRM2, CP, PML, CD82, SLC7A11, FURIN, HSPA5, RBMS1, RNF113A, ACSL1, FTL, LIG3, PANX1, TP53, PANX2, AKT1S1, MTDH, LAMP2, NOX4, JUN, NEDD4L, ECH1, CDH1, IFNA8, POR, BRD2, IFNA6, TYRO3, TMSB4X, AGPAT3, CDO1, SIRT6, PARP11, DHODH, YY1AP1, PARP12, GCLC, OSBPL9, SIRT1, PRDX1, IFNG, CDCA3, TP63, DDR2, PDK4, LYRM1, TLR4, EZH2, MT1G, LONP1, AIFM2, MIB1, PGD, TTBK2, PEX12, FZD7, ABHD12, ALOX15B, KEAP1, AKR1C2, FBXW7, SLC16A1, DUOX2, PRDX6, ELAVL1, NR5A2, MPC1, BRPF1, CDKN1A, NDRG1, PEX3, SOCS1, GSK3B, GPX4, IDH2, PARP6, TGFBR1, IFNA10, TAFAZZIN, FAR1, ATG7, MTCH1, ELOVL5, HELLS, MDM2, HMOX1, MICU1, CREB3, CISD2, CS, IL1B, GSTZ1, PARP14, KIF20A, TIMM9, EGFR, VCP, LIFR, GPAT4, IDH1, PARP2, AMN, AKR1C1, SCD, MIOX, IFNA16, MYB, STK11, NCOA3, BRD4, GRIA3, PARP9, OTUB1, LCN2, MAPK3, KDM5C, PARP4, AEBP2, SAT1, ZEB1, BECN1, TRIM26, TFAP2A, HSPB1, FH, KDM6B, SMAD7, NR4A1, NOX3, FNDC5, KDM5A, BRD7, CYBB, TMSB4Y, MAPK1, ZFP36, CHAC1, TTPA, PTPN6, PARP3, RPL8, NQO1, ATF2, CREB1, WWTR1, PRKAA1, VDAC2, CGAS, PARK7, DECR1, KDM4A, ATM, FTMT, PEX2, KDM3B, TF, GJA1, IL6, PHF21A, USP11, AGPS, MAPK8, CPEB1, SUV39H1, PIK3CA, CYP4F8, AKR1C3, TRIM46

Column: 12672_2025_4320_MOESM5_ESM.xlsx-GSEA_LMRGs-gene_symbol
Genes (1106): PHB2, ABCG1, GGT1, SUMF2, PLD4, HSD17B3, DGKZ, AMACR, FADS2, MTMR7, OXCT1, ABCA2, TNFAIP8, MBOAT7, AHR, SBF2, HSD17B14, FDX2, B4GALT5, FDFT1, FDPS, S100A10, PLEK, FDXR, PAFAH1B1, MED9, SPTLC2, STARD6, TMEM150A, ABCC3, SLC44A4, MID1IP1, PLPPR5, ARSH, ABHD16B, OLAH, HACD3, ALOX12, STAR, CPT1C, NKX2-1, CYP7A1, CBR1, TM7SF2, OSBPL8, OC90, NUDT7, TGFB1, CD1D, SMPD4, ABHD12, MED21, BMX, GBA2, MED23, SLCO1B1, SOAT2, OCRL, PLA2G12B, CERS6, ACER1, STARD3NL, ITPKC, PGAP3, APOA2, PIGO, PLA2G7, BPNT2, PRDX6, PIP4K2A, ETFDH, MTMR14, EPHX1, TAFAZZIN, DGKB, PLD1, ACSS3, B4GALNT1, PLA2G1B, JMJD7-PLA2G4B, SACM1L, VAPB, RETSAT, PLA2G12A, PIAS4, PLA2G2C, GK, GC, RAB14, GDE1, ACOT1, SUCLG1, INPP5J, ST3GAL2, ARNT2, SMS, TPTE2, MED8, DPEP1, VNN1, INPP5K, DGKQ, ADIPOQ, LCAT, CERS4, DDHD1, AKR1C1, PIGQ, GSTZ1, SNCA, CYP2C19, ADPRM, SERINC5, FABP2, ALDOA, SLA2, NEU4, BDH2, DHCR7, FIG4, HSD17B8, SH3YL1, PLB1, SCD, CYP2U1, MCAT, ACAD10, ACADM, TP53INP2, ACSL6, TDO2, ENPP6, ACOT12, G0S2, ACSM3, ARV1, DPM3, PIP4K2C, TRIB3, OSBPL10, UROS, PRKAA1, ODC1, NCOA3, HSD3B1, PEX11A, INMT, PTGR2, CEBPD, CYP4F2, PIK3C2G, INPP1, SLC2A4, PLEKHA5, CHP1, SULT2A1, FMO5, ADH1A, PLCG1, PTGS1, LPIN2, DLST, GCDH, PLA2G15, SLC30A5, RAN, MBTPS2, CYP1A2, PNPLA5, MED4, CYP2R1, SUMF1, GDPD3, CPT2, AKR1D1, CDK4, PRKAB2, MED16, CYP2W1, PTGIS, PGS1, ARSA, PSAP, PLPP1, PIK3CG, DHRS7B, ABCA1, PCYT2, B3GNT5, PISD, HSD17B4, MIGA2, DPM2, POMC, PECR, PIP4P1, PMVK, GRHPR, SOCS5, AQP7, PIK3R4, ACOXL, H2AZ1, PON1, ACSBG1, HADHB, CYP46A1, HSD17B13, PROCA1, GAL3ST1, SMPD1, OSBPL9, KLF5, AGPAT5, SMARCD3, DGAT2L6, PSME1, PHYH, CSNK2B, TNF, PIGU, ABCB11, IPMK, ACSL4, THEM5, DGAT1, ST6GALNAC6, PIGS, NCOA1, EBP, ADH1C, CCND3, STARD3, CPT1B, ELOVL6, FABP3, SAR1B, VAC14, SUMO2, GLB1L, PRKAG1, PIP4P2, UROD, CA2, ACOT7, UGT1A9, ACOX2, TKFC, STARD7, ACADVL, AKR1C2, INPP4A, ACSF3, SCAP, FH, SP1, ORMDL1, ELOVL5, CERK, GGPS1, PNPLA2, SDHC, SOCS2, NR2F2, CYP4F11, MORC2, LEP, PLIN3, PI4KA, NSDHL, ABCB4, PLSCR3, MOGAT3, UVRAG, GALR2, CYP4A22, TPTE, RORA, CYP4F22, ADSL, AGK, CHD9, MED10, SPHK1, HADH, ACOX3, HSD17B11, ST3GAL3, MED13, MBOAT2, ENO2, ACOT9, SPHK2, TXNRD1, ADH6, BAAT, AWAT2, PPP1CC, HEXA, P3R3URF, CA6, ITPKB, PLAAT5, PLA2G2A, ABCA3, CYP39A1, ERLIN2, FMO1, PEMT, CA4, MTMR2, PLA2R1, CYP1A1, MED27, DDHD2, PLA2G10, APOC1, PIP5K1B, AGPAT1, APOA1, LIPF, GBA1, PLBD2, PNPLA8, CES1, PLD2, PTGR1, TBL1X, ARSI, AQP8, SLC10A2, CARM1, SEC24D, FABP4, SCP2, MTMR10, HYCC1, SREBF1, BLVRA, ACADSB, LGALS13, ACACA, HSD3B2, ENPP7, TIPE1, PCSK9, ABHD3, HILPDA, SRD5A1, NDUFAB1, SERINC4, MTMR6, TIAM2, CIDEC, ATG14, GPD1L, GPS2, PLEKHA2, ARSG, ALOX5, LPCAT4, MBOAT1, PIGT, PCBD1, SLC27A3, PLAAT1, BCKDHB, NEU3, CUBN, ACACB, GLB1L3, ACOT2, IDI1, PTGDS, PPM1L, CYP19A1, CEBPB, EBF1, CYP8B1, HTD2, PCYT1B, ALOX15B, ACSL1, DGAT2, MECR, HMGCS1, MMUT, NR1H3, PLCG2, PI4K2A, IDH1, LYPLA2, GPCPD1, SLC51B, RAP1GDS1, LHB, TIPE2, SOD1, PIGP, AGPAT2, RDH16, ISYNA1, ASAH2, CSNK2A2, STARD4, DGKH, AKT2, ABHD12B, HSDL2, HMGCR, CBR3, PIGY, GAPDHS, VAPA, ATM, PIGH, ARSL, PLCE1, LIPG, GABARAPL1, LDHA, BDH1, PLIN1, RUFY1, NFYB, PNLIP, AKT3, ME1, CYP17A1, PCCB, MDH1, EP300, ESRRA, SEC14L2, PLPP3, CD36, OSBPL7, CYP4B1, PIP5KL1, AKR1B15, DBI, LTC4S, B3GALNT1, GLIPR1, ALDH1B1, CAV1, GLB1, SLC27A5, GLB1L2, PDGFRB, PLCD1, GAD2, PIGK, ALOX12B, BCKDHA, PIK3R3, ECHS1, PITPNB, ADH4, PCK1, PLA1A, SREBF2, ARF3, CYP11B1, PLA2G4C, RDH11, HYCC2, MED17, ELOVL4, GLA, CYP24A1, SOCS7, SPNS2, GPLD1, UBE2L6, LTA4H, BECN1, CHPT1, UGCG, HSPH1, CRLS1, MED19, PON2, EFR3B, FITM2, PGP, CPOX, CROT, PLCB1, PIGN, PPP1CA, ETNK1, BCHE, ACADL, PITPNM3, HTR2C, AKR1C4, DGKA, INSIG1, IMPA1, PPP1CB, TMEM38B, HTR2B, ACADS, PTDSS1, CRYZ, DEGS2, PLD6, SGPP1, PITPNM1, MED24, MTMR9, PGAP1, SAMD8, NEU1, LPIN1, LPCAT3, B3GALT4, WNT10B, GGT5, SERPINA12, LIPC, PRKAG2, ARSB, ECI1, CYP7B1, ACSL5, SPTSSB, SLC27A2, ALOX5AP, LGALS1, THRAP3, GLYCTK, CEPT1, PI4KB, GSTM4, B4GALT6, ELOVL7, ELOVL2, PRKD1, MVK, STARD10, STARD5, CERT1, AGPAT4, MED6, FUT2, ENO3, NCOR2, CYP2C9, ACOX1, MYLIP, ACOT4, TTC39B, TECRL, PIGF, OSBPL3, DGKG, CIDEA, GK2, ABHD5, AGT, FDX1, NBN, STS, RELA, THRSP, SEC24A, CYP21A2, ALDH3B2, ST6GALNAC5, ABCA8, AKR1C3, NTHL1, PPT2, MED30, TSPOAP1, MMAA, CYP2J2, SYNJ2, PLA2G4A, DPM1, GDPD5, HMGCLL1, ACBD7, CREBBP, FABP9, PLCH2, PNPLA6, TNFRSF21, CLOCK, SPTLC3, ALDH2, GATA6, SRD5A2, NUDT19, ELOVL1, HPGDS, PRKCD, SOCS1, CYP1B1, AKT1, ITPKA, NR1H4, CDS2, BMAL1, MIF, HEXB, APOE, CYP2C8, ACAA2, ACSS1, INPP5B, DECR1, PIK3C2B, FABP7, PRKAR2B, CCNC, ACAT1, PTGES, MED15, RXRB, MIGA1, NFYC, GPAA1, MOGAT1, PLA2G2E, TBL1XR1, MFSD2B, SOCS3, HSD17B7, ALPI, ACSS2, METAP1, CYP3A4, ACSF2, PPARA, CERS1, FAR2, SLC25A20, SELENOI, IP6K3, PCYT1A, CAPN2, PLA2G2D, MFSD2A, PTS, GPAT3, CPNE1, CEBPA, ACOT11, DOLK, INPP4B, NUS1, ST3GAL5, FA2H, PIGC, PTDSS2, CPNE7, AJUBA, ABCG4, PGAP2, IDH3B, ARSF, ECH1, SEC23A, HSD3B7, SCD5, ABCD1, SMPDL3B, YWHAH, AGPAT3, ALDH7A1, NCOA6, MED31, PIGX, PIGG, SBF1, PPARG, TECR, GLUL, CERS3, FAM120B, ST8SIA5, HACD1, MVD, MED12, LCLAT1, TTC7A, GDPD1, ARF1, IP6K1, PLD3, SEC24B, PLCB3, MIX23, PLPP2, CYP2E1, MOGAT2, PIGL, GNB3, ELOVL3, NCOR1, PGAP4, PLPPR3, PIGM, SERAC1, TAMM41, INPP5D, UGDH, ARSD, GK3, IDI2, MTF1, ACER3, ORMDL3, FASN, ETNK2, DPEP2, PIP4K2B, FABP1, MED22, PTEN, ABHD16A, CDK19, PRKAR2A, GPX2, CETP, SDHD, PPARGC1A, ARNT, CYP27A1, SLC44A5, ALDH9A1, PRKAA2, BMPR1B, AGMO, ACHE, CHRM5, PTGES3, CYP27B1, ARSJ, IDH3G, HIBCH, INPP5F, ZNF467, PLEKHA8, ALDH3A1, RAB5A, MTMR12, LPCAT2, SGPP2, ETNPPL, FABP6, LDLRAP1, SUCLG2, ACLY, SEC24C, OSTC, FHL2, UGT8, PLAA, MSMO1, GNPAT, CISH, PLSCR1, RAB38, PDGFB, GRHL1, PRKD3, MBTPS1, AWAT1, SERINC1, KLF4, CYP4A11, PLA2G4F, GPX1, TBXAS1, LDLR, TGS1, FAAH, BPHL, DGKI, CHAT, NFYA, MED20, ADH1B, SOCS4, HELZ2, PTPRG, HPGD, LPGAT1, DGKD, HSP90AA1, OSBPL2, PON3, IP6K2, AUH, PLPP4, VDR, SCARB1, FABP5, GPX4, ADH5, FUT1, FAR1, NR1H2, PIK3CB, NR1D1, PIGW, DEGS1, PLCB4, PIK3C2A, KPNB1, SLC25A17, CGA, SOAT1, PIK3R6, GPAT2, ACBD4, ALDH3A2, CH25H, ENPP2, MAPKAPK2, MED7, SLC51A, UBE2I, ADH7, CEL, A4GALT, LIPI, MTMR11, OSBPL6, LGMN, PRKAR1B, OSBPL5, TTC7B, CWH43, MED18, PPARD, MTMR4, INPP5A, PLEKHA6, ALDH1A1, CSNK2A1, PIGA, CYP4F3, PNPLA4, INPPL1, HSD17B2, CYP11B2, FAAH2, PIK3CD, ACAD11, CERS2, PRKAG3, CBR4, PCCA, AKR1B1, LPIN3, EPHX2, SMPDL3A, CDIPT, ABCC1, CYB5B, LBR, ERP29, PLAAT2, MPPE1, ALB, ACOT8, DHDDS, ACOT13, ECI2, PTGES2, PLEKHA3, MLYCD, PTPMT1, GALC, PNLIPRP2, HACD2, MED1, NCAPH2, FADS1, CLN3, ABHD6, HDAC3, PIK3C3, LIPH, SRD5A3, PIK3R5, LYPLA1, PLAAT3, TSPO, ERLIN1, ADIRF, PRKACA, SDHA, EHHADH, NEU2, PPT1, MTMR3, CPNE3, HTR2A, SUCLA2, PNPLA7, PLPP5, MECP2, DOLPP1, PLPPR4, SQLE, SLC22A5, MDH2, PLIN2, PLCB2, APOA5, SLC44A3, LIPE, M6PR, SPTSSA, PI4K2B, ORMDL2, INPP5E, PIGZ, MGLL, CYP51A1, MED11, CDS1, PLA2G6, SGMS2, ACBD5, PRKAR1A, KMT5A, MCEE, LPCAT1, HACL1, OXCT2, PCTP, CYP4F8, TIPE3, HACD4, PLA2G2F, LSS, DHCR24, CLN8, PDHA1, EFR3A, SERPINA6, PIK3CA, SGMS1, ALAD, PLA2G4E, PLAAT4, OSBP, SMPD2, PITPNM2, ADGRF5, MTM1, SYNJ1, PIKFYVE, PRKD2, ALDH3B1, PLEKHA4, ASAH1, ALOXE3, MED28, PTPN13, CDK8, ANKRD1, HADHA, REEP6, MED26, CPNE6, MAOA, AADAT, HDHD5, GBA3, PIGV, APOB, AACS, RAB4A, AOC3, PLEKHA1, ACSL3, NAAA, LRP2, SMPD3, PDHB, THEM4, CPT1A, HSD11B2, FITM1, PRKACG, MED25, SIN3A, HSD11B1, SLC44A2, GPD1, PLPPR2, PIK3R2, PRKAB1, PPARGC1B, GPAM, D2HGDH, HSD17B12, PHOSPHO1, HMGCL, PTGS2, SLC44A1, CHKB, PIGB, RGL1, RXRA, DGKK, SIN3B, CRAT, CYP11A1, CTSA, PIP5K1C, CSNK1G2, LPL, ALAS1, ABHD4, HCCS, WNT1, MTMR1, IL4I1, DGKE, NCOA2, MED29, PLPP6, ACSBG2, ACSM6, ARSK, NFKB1, MED13L, ACAT2, PLA2G4D, DPEP3, ACO2, HAO2, CERS5, SGPL1, SOCS6, ZNF638, PLA2G5, PIK3R1, ABCG2, AKR1A1, PDGFA, FGF1, NAPEPLD, APOC2, PLCH1, DECR2, MTMR8, ALOX15, ACER2, BLOC1S6, MED14, SC5D, ADIPOR2, IMPA2, PLBD1, HSD17B1, CYP2D6, KDSR, SLC27A1, PRXL2B, PLPPR1, ACP6, AGPS, ACBD6, DLD, GPAT4, APOA4, INSIG2, TMEM86B, APEX1, PRKACB, HMGCS2, GPD2, CHKA, PNPLA3, FABP12, PIP5K1A, SPTLC1, SLCO1A2, OSBPL1A, EGR2, SLCO1B3, SMG1, PLA2G3, PLA2G4B, GM2A, PNLIPRP1, ANGPTL4, SLC10A1, ACAA1, NPAS2, DNAJC19, NRF1, BPNT1, HSD17B10, ACOT6, ANGPTL3
